Paper: PMC11825788
Gene lists read by software from the paper's tables and supplementary files (Rummagene). Names were converted to human gene symbols, whatever the organism studied; row order is not kept.

Column: fimmu-16-1525928.nxml-Table_1-Receptor
Genes (5): TRPV4, TACR1, TRPV1, P2RY2, TRPM8
